Source: Rummagene, which extracts columns of genes from supplementary tables. Genes are given as human symbols even where the study used another organism, and not in the table's order.

Genes (10): ALK, BRAF, EGFR, GNE, IGF1R, KRAS, MET, PIK3CA, RB1, TP53
Column: pore-28-1610747.pdf-1-Unnamed_0

Paper: PMC9726782
